Paper: PMC4832252
Source: Rummagene, which extracts columns of genes from supplementary tables. Genes are given as human symbols even where the study used another organism, and not in the table's order.

Column: fmicb-07-00506.nxml--Unnamed_1
Caption: and seboregulation was analyzed by qRT-PCR array using customized micro-chips (Bioalternatives, Gencay, France; Table **1**)  List of the 64 genes encoding proteins investigated by qRT-PCR microarrays and mRNA expression calculated as percentage of control genes expressionGAPDHRPS28RPL13ACAMPDEFB1DEFB103ADEFB4API3RNASE7S100A7HAMPTLR1TLR2TLR3TLR4S100A8S100A9IL8CCL5CCL27CCL20CXCL1CXCL2CXCL6IL17CCXCL3CXCL5CXCL10IL4RIL13RA2IL23AIL6TSLPIL1AIL1BIL24TNFPTGS2FLGLORCDSNKRT5KRT10KRT19MKI67ADAM17KLK5KLK7MMP1MMP3MMP9RAC1ILKITGA5ITGB1DPP4STIP1ATF3HMOX1TP53TP63IGF1RSRD5A1CSF2
Genes (63): ADAM17, ATF3, CAMP, CCL20, CCL27, CCL5, CDSN, CSF2, CXCL1, CXCL10, CXCL2, CXCL3, CXCL5, CXCL6, CXCL8, DEFB1, DEFB103A, DEFB4A, DPP4, FLG, GAPDH, HAMP, HMOX1, IGF1R, IL13RA2, IL17C, IL1A, IL1B, IL23A, IL24, IL4R, IL6, ILK, ITGA5, ITGB1, KLK5, KLK7, KRT10, KRT19, KRT5, MKI67, MMP1, MMP3, MMP9, PI3, PTGS2, RAC1, RNASE7, RPL13A, RPS28, S100A7, S100A8, S100A9, SRD5A1, STIP1, TLR1, TLR2, TLR3, TLR4, TNF, TP53, TP63, TSLP
